Paper: PMC7193898
Source: Rummagene, which extracts columns of genes from supplementary tables. Genes are given as human symbols even where the study used another organism, and not in the table's order.

Column: Table_8.xlsx-Sheet1-Targets
Caption: identified 12 compounds from Litchi and 106 corresponding molecular targets responsible for this function (**Table S8**)  Click here for additional data file
Genes (97): HSPA5, CDH2, SLC31A1, STAT2, PTK2, BCL2L1, HDGF, CASP9, NFKBIA, ROS1, SNAI1, VDAC1, GSTP1, CCNB1, SQSTM1, TWIST1, BBC3, CHEK2, MAPK8, APAF1, PIK3CA, RACK1, PMAIP1, AKT1, RPS6KB1, CCND1, SOD2, BAX, CCNA2, DDIT3, IL6, SLC22A5, ABCG2, BIRC7, XIAP, MRC1, GSTA2, TP53, GADD45A, SLC31A2, MAPK1, JAK1, RB1, ABCC6, TNFRSF10A, CYCS, STAT3, TFAP2A, CDKN1B, HMOX1, FAS, SRC, ERCC1, CASP3, EGFR, NOS2, PDZK1, MAP1LC3B, CASP10, CDK6, BIRC5, CDKN2A, PARP1, TYK2, CASP8, CASP12, RXRA, PGP, BID, NFE2L2, PPARG, HK2, ATP7B, CCNE2, NHERF4, BCL2, CDKN1A, SFN, EIF2A, JAK3, VIM, IRS1, CTNNB1, STAT1, RELA, GSTA1, TYMS, PRKAR2A, ATP7A, DIABLO, MYC, HIF1A, MAPK14, PTPN11, SNAI2, CASP7, MT-CO2

Column: Table_10.xlsx-Sheet1-Unnamed_1
Caption: stemness, metabolism, and angiogenesis, while also in the enhancement of immunity as listed in **Table S10**  Click here for additional data file
Genes (56): IRF2, PFKM, LDHA, PIK3CA, MAP2K2, TKT, SMAD7, HK2, SLC2A1, EGFR, GTF2H2, CTNNB1, PRKAA2, LAMP1, PKM, MAP2K1, PRF1, BCL2, CD44, VEGFA, GZMB, STAT3, PROM1, CCND1, LDHB, SMAD3, MAPK3, IL6, MPI, PRRT2, HIF1A, PDK1, IFNG, SOX2, CSF2, HSPG2, SLC16A1, G6PD, ESRRA, GSK3B, ACTA1, NOTCH1, POU5F1, NANOG, PTEN, CAV1, FZD6, AKT1, PECAM1, NFKB1, ID2, MYC, RELA, MAPK1, BMI1, ALDH1A1

Column: Table_4.xlsx-Sheet1-Targets
Caption: constructed the network (Figure 2A) based on 18 ingredients from Litchi and 138 targets (**Table S4**)  Click here for additional data file
Genes (111): ENG, GAK, CASP2, FASLG, RPS6, PMAIP1, CCNA2, CDH1, AURKB, STAT3, MDC1, EREG, AIFM1, MAPK14, CHUK, CDKN1A, CDK6, MT-CO2, SP1, BECN1, IKBKB, SIRT1, ERBB2, BIRC5, KRAS, MYC, ATG5, GDF15, CDK1, EGFR, APAF1, BRCA1, MSH2, BAX, ROS1, CCNB1, PRKAA2, CASP1, CDK2, DIABLO, ATM, ATR, TIMP2, CASP9, TET1, NOTCH1, XIAP, MAP3K5, ERN1, PARP1, CCND1, EHMT2, CHEK2, NFKBIA, PTK2, CSNK2A1, MAPK9, AKT1, NFKBIB, CASP7, DEDD2, TERT, CDC25C, PIK3CA, MAPK1, CHEK1, CDKL2, PTPN6, FADD, BANF1, BAK1, MTOR, GSK3B, SKP2, CCNE1, CASP8, CASP3, JUN, ATF3, PRKDC, RPS6KB1, ANO1, ERBB3, CDKN2A, MCL1, VRK1, BAD, MAP2K1, MAPK8, ATG7, MLH1, CYCS, MKI67, TP53, BIK, FAS, BCL2, MGMT, TNF, MAP2K2, NFE2L2, H2AX, MAPK3, CDKN2B, PTEN, BCL2L1, CCND3, DDIT3, CDKN1B, CDK4, BID

Column: Table_6.xlsx-Sheet1-Targets
Caption: al., 2017. Nine anti-metastasis ingredients of Litchi and 99 corresponding targets were listed in **Table S6**  Click here for additional data file
Genes (79): IGFBP3, IGF1R, NOS2, FN1, SP1, RHOA, MAP3K3, SCN9A, STAT3, TMPRSS11D, NOS3, CCL5, CHUK, HES1, TJP1, MAPK8, FGF2, TLR9, EGFR, GRB2, SRC, RHOB, PIK3CA, CDC42, MMP3, TOP2A, TGFB1, ROS1, IGF1, ARL6IP5, CDH1, MAPK3, NFKBIA, PTEN, PTK2, CDH2, TWIST1, EP300, SLC22A5, PRRT2, MMP7, SMAD2, IL6, ERBB2, MT-CO2, HEY1, BCL2, VEGFA, TIMP1, AKT1, CCND1, VIM, MAPK1, SMAD3, PRKCE, MMP9, PTN, RHO, CTNNB1, MAPK9, TGFB2, MYC, NUCLEOLIN, USF2, NOTCH1, JUN, MMP2, TP53, ESR2, RELA, MTOR, RAC1, ITGA5, SOS1, MAPK14, MMP16, SNAI1, TIMP2, SNAI2

Column: Table_1.xlsx-Sheet1-Targets
Caption: The 13 anti-proliferative compounds identified from Litchi and 100 regulated targets were summarized in **Table S1**  Click here for additional data file
Genes (73): CDKN2B, MAPK8, PARP1, TCF4, USF2, HIF1A, CCNA2, YY1, FASLG, NFKB1, MT-CO2, ATM, ERBB2, ATF3, DNMT3B, CCNB1, MAPK1, XRCC6, AKT1, CDK6, CDK2, CDKN1A, ESR2, ROS1, GDF15, PIK3R1, SQSTM1, MAPK9, BCL2, GTF2H2, CDK1, MAP1LC3A, PTEN, SKP2, CDKN2A, MAPK14, MSH2, MYC, JUN, APAF1, FAS, CHEK2, TRAF1, SP1, PLK1, CDK4, RELA, CCND3, VCAM1, CCND1, CYCS, MCL1, MAPK3, IGF1R, DIABLO, MTOR, PRKAA2, ZBTB10, CDKN1B, MLH1, FGF2, PIK3CA, TP53, PTK2, CTNNB1, CDK5R1, EGFR, CCNE1, IGF1, CDC25C, CHEK1, ERBB3, EREG

Column: Table_13.xlsx-Sheet1-Abbreviation
Caption: See **Table S13**  Click here for additional data file
Genes (156): SP1, CASP12, ZBTB10, TGFB2, HDGF, CHEK2, ARL6IP5, DNMT3B, GC, ESR2, SLC16A1, ABCG2, GSTA1, ERCC1, TET1, CDK2, TFAP2A, ATG7, GDF15, ATR, GSK3B, CASP9, HMOX1, TKT, STAT2, TYK2, ACTA1, ABCC6, SIRT1, PRKDC, GSTA2, NQO1, ERCC4, PRKAR2A, IRS1, MAPK13, CDKN1B, FZD6, PTPN6, ATG5, APAF1, MGMT, MDM4, HEY1, SLC22A5, MYC, TP53, NHERF4, HSP90AA1, FAS, CCNA2, CDH2, AKT1, CCNE2, POU5F1, CDH1, IKBKB, ERBB3, MAPK3, LDHB, ATP7A, FN1, PAK1, IFNG, PIK3CA, STAT3, PDZK1, ATF3, PTEN, RPS6KB1, XRCC6, PDK1, CCND1, ANO1, CASP10, ALDH1A1, MMP7, CDK4, RXRA, G6PD, STAT1, MAP1LC3B, BIK, HAT1, MRC1, TIMP1, RACK1, MLH1, SCN9A, PIK3R1, ID2, AIFM1, CASP3, SNAI1, JAK3, CTNNB1, ATP7B, VIM, BRCA1, LDHA, GZMB, CDK6, DIABLO, PRKCE, TGFB1, MAPK12, HIF1A, GADD45A, PLK1, SMAD7, TYMS, ROS1, ITGA5, CDC42, MAP3K3, JAK1, FGF2, QPCT, MCL1, MKI67, CHUK, JUN, TJP1, GAK, BIRC7, SNAI2, EGFR, EIF2A, IRF2, GSTP1, SERPINE1, VDAC1, PRF1, HK2, IL6, BMI1, CDK1, MAPK8, CAV1, CSF2, PTPN11, ATM, PARP1, TCF4, DEDD2, CCL5, BECN1, VRK1, PRKCZ, BCAR1, ERBB2, SOS1, GRB2, LAMP1, PFKM, TOP2A
